Gene lists read by software from the paper's tables and supplementary files (Rummagene). Names were converted to human gene symbols, whatever the organism studied; row order is not kept.

Genes (15): ADGRD2, ADGRF3, ADGRG2, GPR108, GPR143, GPR158, GPR21, GPR22, GPR3, GPR32, GPR45, GPR61, GPR83, NPFFR2, TAAR2
Column: v1.xml-Table_7-GPR88

Paper: PMC3065349
